Paper: PMC9303053
Source: Rummagene, which extracts columns of genes from supplementary tables. Genes are given as human symbols even where the study used another organism, and not in the table's order.

Column: v1.xml-Table_1-Target_mRNA
Genes (19): AXL, CKS2, DDIT4, IGF1R, ILF2, KLF4, MAP3K9, NLRP3, PAK2, PSME3, RAF1, SATB1, SMARCD1, TGFBR1, TLR4, TRIP6, VDAC1, XRCC2, YY1

Column: v1.xml-Table_2-Target_mRNA
Genes (6): CCNE1, PIK3CD, SKP2, TRIP6, VDAC1, YY1
